Paper: PMC6919640
Source: Rummagene, which extracts columns of genes from supplementary tables. Genes are given as human symbols even where the study used another organism, and not in the table's order.

Column: 13705_2019_Article_234.nxml--α
Caption: Table **1**  Data sets for this studyD1D2D3D4D5D6D7D8D9
Genes (6): DIO2 MAB21L3 CENPX UBA7 ACKR2 DIO3
